Paper: PMC6995044
Source: Rummagene, which extracts columns of genes from supplementary tables. Genes are given as human symbols even where the study used another organism, and not in the table's order.

Column: 12865_2020_Article_334.nxml--Symbol
Caption: qPCR, the expression of each of the six candidate reference genes (Tables 1 and **2**)  Candidate reference gene primers and detailsACTBGAPDHRPL13aRPS18SDHAUBE2D2
Genes (5): UBE2D2, GAPDH, SDHA, RPS18, ACTB
